Source: Rummagene, which extracts columns of genes from supplementary tables. Genes are given as human symbols even where the study used another organism, and not in the table's order.

Genes (118): MON1A, MEPE, VMP1, KCTD9, PREX1, TGFBRAP1, THBS2, ATP6V1E2, MCF2L, MRC2, NFKB1, HMGCR, SPSB1, LDB2, CDK6, RORA, VEGFA, TAFA2, RDX, NOX4, FST, SMARCA4, ANTXR1, CRISPLD2, TERT, NUFIP2, GPR135, HDAC7, SH3RF3, CDKN1A, MCTP2, NUCB2, JAG1, LRP1, COL4A2, CMIP, ADAMTS10, PINX1, MFAP2, COL21A1, ZBTB46, EIF3H, GRK3, MAP3K20, CITED2, IL6R, CCDC157, SMAD4, TSPAN14, TGFB2, DNM3, STN1, PCSK9, IST1, CETP, ADAM10, MMP13, ZBTB38, PLAUR, ZFHX3, TGFBR3, LTBP4, CHRNA5, TCF7L2, CLEC18A, RBBP8, PRKD2, MUSK, ZNF335, LOXL1, FBN1, FER, GDF7, IL38, DAB2IP, ZC2HC1C, ADH1C, TXNRD2, ERG, ACTRT3, CELSR2, LIPA, LPL, APOE, SCARB1, SMYD2, ZNF827, TUBE1, TEX51, FGF9, HHIPL1, SUGCT, PRPF3, SLCO4C1, KCTD14, LHFPL2, TRIB1, HLX, AEBP2, FBXO32, ARIH1, FAP, ZNRF3, ZPR1, IQCH, PLCE1, ADAMTS8, LPA, VCAN, JCAD, EPHX2, ABCA6, IRS1, PRDM6, HERC1, DGKZ, BDNF, CARMIL1
Column: 41588_2023_1510_MOESM4_ESM.xls-S2-Unnamed_16
Caption: To identify genetic variants associated with AAA, we performed a meta-analysis of **1**  Supplementary Tables 1–27

Genes (17): INHBA, PSMG1, LPA, ERG, CRISPLD2, SLC22A2, JMJD1C, MMP12, H6PD, SUGCT, CTAGE1, TGFBR3, PLCE1, FST, LPL, TDRD15, SCARB1
Column: 41588_2023_1510_MOESM4_ESM.xls-S3-Unnamed_10
Caption: To identify genetic variants associated with AAA, we performed a meta-analysis of **1**  Supplementary Tables 1–27

Genes (99): PSRC1, PREX1, LRP1, TBC1D12, IHO1, ADAR, TUBD1, CFDP1, NECTIN2, PKM, FER, THBS2, NEURL2, IL1RN, SREBF1, ZFPM1, MFAP2, ZC2HC1C, PSMA4, ECM1, USP15, MMP3, VEGFA, LOXL1, MMP12, PRDM6, SLC39A13, CERT1, SF3A1, SLK, TCTA, MON2, SLC22A1, DPP4, CYP46A1, PRXL2A, JMJD1C, USP4, DHX58, MRC2, BCAR1, NICN1, MMP1, PRKD2, CHRNA5, NOC3L, FAM229B, LDAH, TCF7L2, REXO4, ARHGAP1, ZSWIM8, ATG13, CHRNA3, PLEKHJ1, DPF3, MST1, MLH3, SOCS5, STAC3, CETP, WWP2, MAP2K4, EFEMP2, STAT6, CCDC116, CDKN2B, EIF2B2, NEK9, MASP1, LIPA, SEC14L2, CDCA2, SLC1A5, ZPR1, ACTRT3, MINDY2, PAFAH1B2, HARBI1, GDF7, IQCH, TARS2, SPC24, AMH, GPX1, CYP1A1, XRCC3, PLTP, ZNF827, RNFT1, TUBE1, EML1, CDH13, MDK, HHIPL1, ZBTB46, SLC44A2, MYNN, ADAMTS8
Column: 41588_2023_1510_MOESM4_ESM.xls-S6-Unnamed_1
Caption: To identify genetic variants associated with AAA, we performed a meta-analysis of **1**  Supplementary Tables 1–27

Genes (68): ZSWIM8, SKOR1, MYNN, AP1M2, LDAH, CHCHD1, PSMA4, DPP4, SLC39A13, MAP2K4, NLRC5, FAM168A, CETP, CDCA2, QRICH1, PSMA5, FBXL22, RNFT1, ADAR, ZHX3, TASOR, FAM229B, BUD13, MCL1, LPA, SLC44A2, CCDC157, HHIPL1, ATXN7L2, PLEKHJ1, USP15, SLC22A3, SPI1, MMP3, KCNJ11, AMH, EIF2B2, NCR3LG1, PLTP, RHOA, SF3A1, TCTA, SCAI, AMT, STAT6, GPR135, CRISPLD2, USP4, GNRH1, PSRC1, ZFPM1, SLC35G6, TAGLN, ZFYVE21, SHE, TMEM170A, HYKK, NOB1, DOT1L, DALRD3, APOA5, SPATA25, TUBD1, ICA1L, HARBI1, MDK, MST1, GPX1
Column: 41588_2023_1510_MOESM4_ESM.xls-S6-Unnamed_6
Caption: To identify genetic variants associated with AAA, we performed a meta-analysis of **1**  Supplementary Tables 1–27

Genes (67): PGS1, AMT, CCDC116, ACTRT3, ZPR1, GPX1, HYKK, ZNF408, CYP2C9, APOC1, MLH3, ZNF576, PSMA4, EIF2B2, NICN1, SCARB1, APEH, GDF7, SCYL1, ITGAV, RPRD2, RABEPK, BSND, CTSA, QRICH1, ZBTB38, ADAMTS3, LIPA, PKM, SLC22A1, REST, RPS6KB1, CHRNA5, ATG13, AMH, BUD13, SEC14L2, TCTA, LDLR, PLEKHJ1, COXFA4L2, SCAI, STAT6, SEMA7A, RDX, NEK9, ZHX3, LDAH, IL6R, CSK, HARBI1, KLC1, FAM229B, MAP2K4, KANK3, ZSWIM8, STN1, PSRC1, CDCA2, LOXL1, LPL, CADM4, PCIF1, PLTP, SREBF1, USP4, R3HDM2
Column: 41588_2023_1510_MOESM4_ESM.xls-S6-Unnamed_11
Caption: To identify genetic variants associated with AAA, we performed a meta-analysis of **1**  Supplementary Tables 1–27

Genes (77): SIK3, CADM4, ARHGAP1, R3HDM2, ICA1L, KCTD9, CDCA2, SUGCT, MRC2, TUBD1, EML1, SREBF1, SEC14L2, FAM229B, POLK, PLTP, LDAH, HP, MST1, ZHX3, HHIPL1, ZFPM1, RAPSN, BUD13, MYNN, PSRC1, PRPF3, SCAI, MDK, RHOA, F2, SLC22A3, LIPA, SLC44A2, MINDY2, MAP2K4, IL1RN, TDRD10, CD40, NBEAL1, EIF2B2, UBE2Q1, CCDC157, CETP, PRXL2A, ZSWIM8, DHX58, PSMA4, RNFT1, TMEM170A, FAM117B, TARS2, SLC39A13, COL21A1, TCTA, ZNF576, SHE, NDUFS3, AMH, CCDC116, ZPR1, CYP1A1, GPX1, PLEKHJ1, WDR12, LRP1, MMP12, PRKD2, ADAMTS8, LPL, PLAU, TUBE1, ZSWIM1, NEURL2, CYB561D1, NOC3L, RPRD2
Column: 41588_2023_1510_MOESM4_ESM.xls-S6-Unnamed_16
Caption: To identify genetic variants associated with AAA, we performed a meta-analysis of **1**  Supplementary Tables 1–27

Genes (71): NDST2, ADAMTS8, LIPA, PLAU, TCTA, ZPR1, PLEKHJ1, SEC24C, CCDC116, CD40, SEC14L2, PSMA4, DNTTIP1, HARBI1, APOC1, STAT6, EHBP1L1, MAP2K4, FAM117B, ICA1L, SF3A2, ZHX3, CCN6, IQCH, DPP4, AMT, C19orf38, LRP1, SPATA25, GPX1, TARS2, RPRD2, ZSWIM1, APOE, CETP, ATG13, PKD1L3, SLC39A13, PAFAH1B2, DAB2IP, PIGC, HHIPL1, ZSWIM8, SYPL2, MRC2, NEURL2, CCDC157, ZNF827, AMH, MDK, CYP1A1, TAGLN, PSRC1, CDCA2, EIF2B2, TUBE1, FAM229B, RAB5C, TDRD10, CSK, RHOA, LDAH, KCNH4, RNFT1, POLK, HSPB9, BAG5, CH25H, PLTP, EDC3, SIK3
Column: 41588_2023_1510_MOESM4_ESM.xls-S6-Unnamed_21
Caption: To identify genetic variants associated with AAA, we performed a meta-analysis of **1**  Supplementary Tables 1–27

Genes (29): PREX1, MRC2, IQCH, PLEKHJ1, PIGC, CETP, THBS2, ATXN7L2, NEK9, TARS2, SPP1, ANTXR1, FGF9, IL6R, TCF7L2, GDF7, ZSWIM8, MAP3K20, TSPAN14, PRDM6, ZNF827, F7, SPC24, LIPA, KRIT1, LRP1, MYNN, MMP1, PKM
Column: 41588_2023_1510_MOESM4_ESM.xls-S7-Unnamed_1; 41588_2023_1510_MOESM4_ESM.xls-S14-Unnamed_14
Caption: To identify genetic variants associated with AAA, we performed a meta-analysis of **1**  Supplementary Tables 1–27

Genes (28): GDF7, IQCH, MMP1, F7, ZSWIM8, PRDM6, ZNF827, NEK9, ANTXR1, MON2, MAP3K20, MYNN, FGF9, CETP, TSPAN14, SPC24, PLEKHJ1, THBS2, PKM, STN1, TCF7L2, LRP1, MDK, SPP1, MRC2, PREX1, FYN, PIGC
Column: 41588_2023_1510_MOESM4_ESM.xls-S7-Unnamed_2
Caption: To identify genetic variants associated with AAA, we performed a meta-analysis of **1**  Supplementary Tables 1–27

Genes (19): PLEKHJ1, FDFT1, RPS6KB1, RNF215, FAM229B, ACTRT3, SCARB1, MAP3K20, PSRC1, LDAH, ZPR1, ZBTB38, RDX, MMP1, SMARCA4, KPNA2, IL1RN, NFKB1, LIPA
Column: 41588_2023_1510_MOESM4_ESM.xls-S7-Unnamed_6
Caption: To identify genetic variants associated with AAA, we performed a meta-analysis of **1**  Supplementary Tables 1–27

Genes (24): LIPA, PIGC, ZBTB38, COL21A1, SMAD3, RMC1, FYN, MRC2, ZNF576, MDK, PAFAH1B2, CYP1A1, GDF7, MINDY2, POLK, ZNF19, CETP, LPL, SPP1, IL1RN, MRPL18, CCDC157, MYO9A, DAB2IP
Column: 41588_2023_1510_MOESM4_ESM.xls-S7-Unnamed_8
Caption: To identify genetic variants associated with AAA, we performed a meta-analysis of **1**  Supplementary Tables 1–27

Genes (30): CDCA2, ADAR, PKM, ZNF827, PSRC1, MFAP2, JMJD1C, PRXL2A, TCF7L2, SLC22A1, SLK, CDKN2B, IQCH, PRDM6, CERT1, MRC2, THBS2, IL1RN, CETP, PREX1, WWP2, VEGFA, DPP4, ZBTB46, ZSWIM8, NECTIN2, FER, LIPA, SOCS5, MINDY2
Column: 41588_2023_1510_MOESM4_ESM.xls-S7-Unnamed_11; 41588_2023_1510_MOESM4_ESM.xls-S14-Unnamed_19
Caption: To identify genetic variants associated with AAA, we performed a meta-analysis of **1**  Supplementary Tables 1–27

Genes (21): KANK3, ZSWIM8, SCARB1, STN1, CDCA2, RDX, RPS6KB1, LPL, ACTRT3, IL6R, APOC1, PKM, RPRD2, CYP2C9, SLC22A1, LIPA, ZBTB38, FAM229B, BSND, SEC14L2, LDLR
Column: 41588_2023_1510_MOESM4_ESM.xls-S7-Unnamed_13; 41588_2023_1510_MOESM4_ESM.xls-S14-Unnamed_21
Caption: To identify genetic variants associated with AAA, we performed a meta-analysis of **1**  Supplementary Tables 1–27

Genes (22): PRXL2A, MMP12, MRC2, SUGCT, LDAH, MINDY2, PSMA4, CYP1A1, SLC22A3, EIF2B2, HP, LPL, POLK, TMEM170A, MYNN, NOC3L, SLC44A2, LIPA, PRKD2, CETP, IL1RN, COL21A1
Column: 41588_2023_1510_MOESM4_ESM.xls-S7-Unnamed_14; 41588_2023_1510_MOESM4_ESM.xls-S14-Unnamed_22
Caption: To identify genetic variants associated with AAA, we performed a meta-analysis of **1**  Supplementary Tables 1–27

Genes (18): DAB2IP, CETP, LDAH, EIF2B2, POLK, PKD1L3, MRC2, TDRD10, HHIPL1, PSMA4, CDCA2, PIGC, RNFT1, ZNF827, C19orf38, DPP4, ADAMTS8, IQCH
Column: 41588_2023_1510_MOESM4_ESM.xls-S7-Unnamed_15; 41588_2023_1510_MOESM4_ESM.xls-S14-Unnamed_23
Caption: To identify genetic variants associated with AAA, we performed a meta-analysis of **1**  Supplementary Tables 1–27

Genes (120): CDKN1A, DAAM1, SMAD1, PCSK9, LDB2, MCTP2, MFAP2, ARID5B, VCAN, LRP1, FBXO32, NFAT5, DPP4, CRISPLD2, SPP1, TGFB3, RAB34, ANTXR1, APOE, LPL, LAMA4, CTSK, HYAL2, F10, LIMS1, FBN1, PVR, SH3PXD2A, PAX8, TGFB2, IRS1, DST, NOX4, CETP, TCF3, PRDM6, COL4A1, AQP11, NR1H3, FST, VEGFA, ZNF609, MTSS1, MED15, CSF1, IL6ST, NFKB1, SMAD4, LHFPL2, SYMPK, CYP46A1, CHRNB2, MRC2, CTSH, DAB2IP, RERE, LPAR1, MTTP, TGFB1, APOB, LGR4, TCF7L2, PIK3C2A, PLTP, BBS4, NPC1, POU2AF3, CDK6, JAG1, TGFBR3, LIPC, CHRNA2, PDE3A, LDLR, MECOM, ZDHHC20, DOCK5, CITED2, TNKS, PDGFRA, GK5, FER, CHRNA4, PML, ACTA2, APOA1, ABCA5, HMGCR, NFRKB, SLC12A7, TTC28, CDKN2A, ANGPTL4, SMTN, IGF2R, GIN1, SP3, MON2, ETS2, TNFSF4, PNPLA2, VCL, INHBA, PTPN14, ZFHX3, NCOA3, HLX, FHL2, RBP4, SMAD3, UBC, YAP1, MSH2, THBS2, RORA, SFTPD, GLG1, CMIP, HDAC7, CLTC
Column: 41588_2023_1510_MOESM4_ESM.xls-S8-Unnamed_1; 41588_2023_1510_MOESM4_ESM.xls-S14-Unnamed_24
Caption: To identify genetic variants associated with AAA, we performed a meta-analysis of **1**  Supplementary Tables 1–27

Genes (12): ADAMTS10, JAG1, COL4A1, VCAN, TGFB3, SLC2A10, PKD2, HCN4, SMAD4, ACTA2, TGFB2, FBN1
Column: 41588_2023_1510_MOESM4_ESM.xls-S10-Unnamed_1; 41588_2023_1510_MOESM4_ESM.xls-S14-Unnamed_12
Caption: To identify genetic variants associated with AAA, we performed a meta-analysis of **1**  Supplementary Tables 1–27

Genes (26): MYBPC3, SLC2A10, GATA6, RPL5, MECOM, HYDIN, IRS1, GCOM1, LDLR, CETP, AP3B1, VCL, TPM1, LAMA4, AP3D1, SCARB1, PCSK9, KRIT1, COL4A1, PLG, GBA1, MCFD2, LPL, CYB561, APOB, SMAD4
Column: 41588_2023_1510_MOESM4_ESM.xls-S10-Unnamed_2; 41588_2023_1510_MOESM4_ESM.xls-S14-Unnamed_13
Caption: To identify genetic variants associated with AAA, we performed a meta-analysis of **1**  Supplementary Tables 1–27

Genes (214): MFAP2, BBS4, PRDM6, APLP2, LIMS2, LRP1, GCOM1, CITED2, MRC2, GK5, DAB2IP, DAAM1, SLC24A5, BDNF, TGFB1, MMP12, FAP, GDF7, FGF9, MECOM, LIMS1, NOX4, CHRNB2, ABCA6, F10, FBXO32, IST1, LOXL1, MON1A, SMAD4, IGF2R, PCSK7, TGFB2, KCNJ11, ECM1, RAB34, TBX1, HARBI1, APOC3, IARS2, MCFD2, IL6R, RDX, CEP164, CELSR2, NUFIP2, NFKB1, ABCC8, LIN7C, BARX2, NR1H3, NICN1, EIF2B2, MSH2, JMJD1C, VCAN, TPM1, MCTP2, TUBE1, RBP4, CTSH, PLTP, SLC2A10, PREX1, SYMPK, AP3B1, LDLR, TGFB3, MTSS1, SLC1A5, APOE, GBA1, FYN, DUSP10, PRKD2, SLC12A1, THBS2, LAMA4, CDKN1A, ARID5B, HYDIN, TRPS1, LTBP4, PPP1R13L, SMAD6, SLC22A1, SOX7, USP15, STN1, TOMM40, CDKN2A, ZDHHC20, AKT2, PKM, PLEKHJ1, RNF214, RERE, KCTD14, ZBTB38, LIPA, ERG, HMGCR, BPNT1, DGKZ, PDGFRA, SH3RF3, IL1RN, F7, NFAT5, SVIL, FHL2, STAC3, ATXN7L2, SPP1, MCF2L, TTC28, VMP1, ADAR, FIBIN, NCOA3, JAG1, FST, COL4A1, GATA6, MMP13, ARVCF, LGR4, SMAD1, MDK, BET1L, LPL, MYEF2, PIGC, LDB2, TXNRD2, CRISPLD2, FBXL22, VCL, PVR, WWP2, CYP46A1, MARK1, SPATA17, IHO1, CSF1, MON2, NUCB2, CTSK, ADAMTS10, KLHL22, BUD13, GP1BB, PIK3C2A, RBBP8, PACSIN3, AQP11, CLTC, ZNRF3, UBC, TNFSF4, ATP6V1E2, STAT6, SPC24, SMARCA4, SFTPD, SMTN, TGFBRAP1, PSRC1, TCTA, PKD2, ACTA2, DSCAML1, FIP1L1, SLK, SF3A1, CCDC34, ARIH1, PLAU, EML1, KIF18A, GPATCH2, YAP1, ZFHX3, PDE3A, TRIB1, SH3PXD2A, ACYP1, PLCE1, LTBP2, IFIH1, RAB3GAP2, RORA, ANTXR1, CERT1, FBN1, PTPN14, ADAMTS8, TCF7L2, NPC1, ZBTB44, SIK3, DUT, DPP4, PML, HHIPL1, VEGFA, COG4, PLAUR, CDCA2, HERC1, TAGLN, MYBPC3, IRS1, DST
Column: 41588_2023_1510_MOESM4_ESM.xls-S11-Supplementary_Table_11_Genes_up_or_down-regulated_in_mouse_model_of_aortic_aneurysm
Caption: To identify genetic variants associated with AAA, we performed a meta-analysis of **1**  Supplementary Tables 1–27

Genes (391): DUSP10, IREB2, WWP2, PLCE1, MCL1, HPR, EML1, MAN2C1, RTN4R, ULK3, PLEKHJ1, AMH, NPC1, MYBPC3, SLC12A7, MON1A, MCTP2, GATA6, CYP46A1, MED15, MTSS1, SPATA17, LIPC, CETP, CLTC, CHRNA3, MEPE, ABCC8, KCTD9, MDK, SH3RF3, TGFBRAP1, SMAD3, ZNF576, UBE2Q1, CSK, F7, CTSA, ADAMTS10, TNKS, DSCAML1, HCN4, CCN6, PACSIN3, CHRNA4, CDCA2, SF3A1, ADH1C, DNTTIP1, DAB2IP, HYDIN, PRKD2, MSH2, ZNF74, PKD2, HYAL2, RPS6KB1, MLH3, IARS2, ABCA5, NICN1, TDRD10, SLC44A2, TUBE1, TERT, KLHL22, ATP6V1E2, HPS5, DAAM1, TGFBR3, LPAR1, ADAMTS15, ARIH1, FAP, HLX, NFAT5, ZBTB46, AQP11, FHL2, ZBTB38, PRDM10, DUT, PINX1, TAFA2, PRDM6, ST14, MRPL18, CRISPLD2, VCL, TGFB3, TRIB1, PDE3A, RPP25, NUFIP2, DNM3, FST, NLRC5, DOCK5, ZNF609, SORT1, ADAR, AEBP2, DGCR8, MMP1, TARS2, NFRKB, INHBA, MPI, TNFSF4, RBP4, CHRNA2, APOE, BDNF, NR1H3, PAX8, ARVCF, AP1M2, TGFB1, LIMS1, FBN1, ECM1, TBX1, PPP1R13L, ZNRF3, IL6ST, SEC14L2, SEMA7A, LGR4, APOC3, EIF3H, BACE1, NUCB2, LHFPL2, TPM1, GLI1, IGF2R, MYNN, GLG1, LRP1, SHE, SMTN, PML, APOB, NOX4, DPP4, TTC28, LDB2, MUSK, CYP1A1, TCF7L2, ZNF19, TMEM170A, CHCHD1, MYEF2, ZNF365, CSF1, SMYD2, IL6R, GBA1, IQCH, SH3PXD2A, LTBP4, CEP152, SEC24C, PNPLA2, HPS4, MRC2, ZDHHC8, MCFD2, RPL5, COL4A1, ADO, ZSWIM1, AKT2, TAGLN, RHOA, ERG, ARHGAP1, QRICH1, RDX, SPSB1, BARX2, F10, AMT, VCAN, LYPLAL1, NFKB1, SIDT2, LDLR, IHO1, HMGCR, PRPF3, TCF3, ACTA2, COMT, PLTP, CADM4, NTM, IL1RN, CERT1, APOA1, CITED2, THBS2, CHRNB2, AP3D1, TCTA, BCAR1, UBC, SYMPK, SLC22A3, CTSK, ARID5B, SPI1, CTRB1, BET1L, FIBIN, FBXL22, BLK, MFAP2, COG4, TRPS1, AP3B1, ABCA6, RNF215, TGFB2, MCF2L, NDST2, KRIT1, ZNF408, TRMT2A, GPR135, FER, PLG, MYO9A, RBBP8, HERC1, LOXL1, USP4, SLC1A5, ZNF335, SIK3, USP15, SCAMP2, ZFHX3, TSPAN14, FBXO32, DOT1L, SLC5A12, RANBP1, KCTD14, PCSK9, ATXN7L2, KIF18A, BBS4, SPC24, SLC22A1, JMJD1C, SPP1, R3HDM2, PREX1, SF3A2, BPNT1, DGKZ, GDF7, RERE, SVIL, MTTP, PLAUR, FYN, NOB1, SEMA6D, CD40, IRS1, HARBI1, SLC24A5, SMAD6, CDKN2B, SMAD1, PCIF1, CDKN2A, SCARB1, PSMA4, ADAM10, GNB1L, SCARF2, SMARCA4, NOC3L, NEK9, SLK, RORA, SP3, NCOA3, NEURL2, BUD13, MON2, SLCO4C1, DST, SNX19, GPATCH2, GK5, PCSK7, SOCS5, APOC1, TUBD1, CCDC34, COXFA4L2, JAG1, PTPN14, SMAD4, VEGFA, EIF2B2, EDC3, RNF214, STAC3, PDGFRA, HHIPL1, BLOC1S3, ETS2, MMP13, MST1, PAFAH1B2, KPNA2, SYPL2, SFTPD, APEH, RNFT1, APOA4, CTSH, SLC2A10, GNRH1, STAT6, RSF1, ZNF827, RRP15, CYB561, LAMA4, PIK3C2A, CDK6, PSRC1, LIPA, LPL, CHRNA5, MARK1, CYP2C9, PKD1L3, CELSR2, APLP2, LPA, DYRK1B, RAB34, DALRD3, SLC12A1, CDKN1A, POLK, KCNJ11, TBC1D12, ADAMTS8, ZBTB44, MMP12, CMIP, MMP3, APOA5, ANGPTL4, GPX1, CFDP1, TXNRD2, DNM2, ANTXR1, BBOX1, YAP1, CH25H, LIMS2, FGF9, IL38, BSND, LIN7C, PLAU, TMEM45B, FDFT1, HP, GCOM1, CEP164, COL4A2, COL21A1, RP1L1, PVR, ZDHHC20, SLC30A10, PIGC, EPHX2, PSMA5
Column: 41588_2023_1510_MOESM4_ESM.xls-S12-Supplementary_Table_12_Expression_in_human_AAA_vs_control_from_Biros_et_al_PMID_25944698
Caption: To identify genetic variants associated with AAA, we performed a meta-analysis of **1**  Supplementary Tables 1–27

Genes (5): LDLR, TGFB2, APOE, FBN1, LRP1
Column: 41588_2023_1510_MOESM4_ESM.xls-S13-Supplementary_Table_13_Mouse_knock-out_genes_with_related_phenotypes; 41588_2023_1510_MOESM4_ESM.xls-S13-Unnamed_2; 41588_2023_1510_MOESM4_ESM.xls-S14-Unnamed_27
Caption: To identify genetic variants associated with AAA, we performed a meta-analysis of **1**  Supplementary Tables 1–27

Genes (113): PLCE1, CITED2, APOE, VEGFA, NUFIP2, RORA, RBBP8, MMP13, SPSB1, TSPAN14, COL21A1, TAFA2, SUGCT, ERG, TGFB2, MCF2L, ADAM10, LOXL1, CETP, STN1, MON1A, ARIH1, TRIB1, PRKD2, LDB2, AEBP2, NOX4, ACTRT3, GPR135, ANTXR1, MUSK, PRPF3, HERC1, ABCA6, ZNF335, KCTD14, TCF7L2, EPHX2, CCDC157, TGFBR3, PLAUR, COL4A2, PCSK9, ZFHX3, FST, FGF9, HLX, MCTP2, ZBTB46, NUCB2, TGFBRAP1, GDF7, ZNF827, ZPR1, IQCH, PRDM6, ATP6V1E2, CHRNA5, NFKB1, CLEC18A, ADH1C, FBXO32, MFAP2, JAG1, MRC2, HMGCR, HHIPL1, FAP, DNM3, RDX, IL6R, LPL, CDKN1A, CELSR2, SMARCA4, TERT, IRS1, LPA, CDK6, LTBP4, DGKZ, VMP1, LRP1, BDNF, FBN1, CRISPLD2, KCTD9, SMYD2, PREX1, FER, ADAMTS8, IL38, MEPE, DAB2IP, ADAMTS10, SH3RF3, LIPA, SMAD4, HDAC7, ZC2HC1C, TUBE1, CMIP, ZNRF3, TXNRD2, PINX1, MAP3K20, LHFPL2, VCAN, ZBTB38, IST1, THBS2, SCARB1, SLCO4C1
Column: 41588_2023_1510_MOESM4_ESM.xls-S14-Unnamed_10
Caption: To identify genetic variants associated with AAA, we performed a meta-analysis of **1**  Supplementary Tables 1–27

Genes (21): ECM1, CDKN1A, PLAU, IFIH1, TUBD1, DGKZ, CHRNA5, PCSK9, LIPA, FBXL22, PLAUR, APOE, LOXL1, VCAN, LRRC34, IL6R, ADAMTS10, HHIPL1, CIMAP1A, LTBP4, NUCB2
Column: 41588_2023_1510_MOESM4_ESM.xls-S14-Unnamed_11
Caption: To identify genetic variants associated with AAA, we performed a meta-analysis of **1**  Supplementary Tables 1–27

Genes (39): EIF2B2, WWP2, SMAD4, YAP1, SMAD6, MYNN, ETS2, CERT1, TUBE1, NCOA3, MCFD2, BET1L, APOB, DAAM1, ZFHX3, ADO, NLRC5, FGF9, RDX, ZNF609, PLCE1, VCAN, MYO9A, GLI1, PKD2, RAB34, TDRD10, DPP4, COL4A1, PRKD2, AEBP2, JAG1, THBS2, LIMS1, DNM3, CH25H, CITED2, NOX4, CEP152
Column: 41588_2023_1510_MOESM4_ESM.xls-S14-Unnamed_26
Caption: To identify genetic variants associated with AAA, we performed a meta-analysis of **1**  Supplementary Tables 1–27

Genes (117): VCAN, SMAD3, ECM1, VEGFA, THBS2, DNM3, LIPA, MAP3K20, IRS1, PINX1, TRIB1, TXNRD2, SH3RF3, TGFBRAP1, MCFD2, TSPAN14, ZBTB46, CDKN1A, LHFPL2, CFDP1, PLEKHJ1, ABCA6, IL38, SMYD2, ANTXR1, ARIH1, APOE, CELSR2, TUBD1, FER, LDLR, FBXO32, IFIH1, TCF7L2, SPSB1, MCTP2, KCTD14, HHIPL1, MFAP2, CMIP, STN1, EPHX2, CITED2, TERT, MON2, PCSK9, ADAMTS8, LTBP4, SPP1, RDX, BDNF, NICN1, SLCO4C1, FBXL22, CDK6, LOXL1, TGFBR3, SCARB1, COL4A1, IL6R, ZFHX3, RAB34, RBBP8, COL21A1, NOX4, IGF2R, ADAMTS10, TGFB2, CIMAP1A, CRISPLD2, PLTP, LDB2, TUBE1, TTC28, ZNF365, RORA, GDF7, SUGCT, ADH1C, HDAC7, MUSK, EIF2B2, PLCE1, FST, F7, HMGCR, HLX, AEBP2, NUCB2, ADAM10, ZBTB38, MRC2, WWP2, NFKB1, LPL, PLAU, FGF9, ERG, PRDM6, DAB2IP, JAG1, PLAUR, FBN1, CETP, LRP1, PREX1, DGKZ, CCDC157, LRRC34, DAAM1, PRKD2, CHRNA5, ZPR1, KCTD9, ZNF827, SMAD4, YAP1
Column: 41588_2023_1510_MOESM4_ESM.xls-S14-Unnamed_28; 41588_2023_1510_MOESM4_ESM.xls-S17-Unnamed_1; 41588_2023_1510_MOESM4_ESM.xls-S20-Unnamed_1
Caption: To identify genetic variants associated with AAA, we performed a meta-analysis of **1**  Supplementary Tables 1–27

Genes (11): LRP1, PLTP, MRC2, TCF7L2, HHIPL1, MON2, PRKD2, LOXL1, MFAP2, LIPA, ECM1
Column: 41588_2023_1510_MOESM4_ESM.xls-S16-Supplementary_Table_16_qPCR_of_11_prioritized_genes
Caption: To identify genetic variants associated with AAA, we performed a meta-analysis of **1**  Supplementary Tables 1–27

Genes (22): APOA5, PCBD1, POSTN, PRDX6, IL1RN, NQO1, PCSK1, CCN2, ACP1, PLG, PDLIM4, SMPD1, MFAP2, ECM1, MMP12, EFEMP1, PLAU, LPA, PCSK9, CCL8, C5, CKM
Column: 41588_2023_1510_MOESM4_ESM.xls-S25-Supplementary_Table_25_Statistically_significant_FDR_0_05_results_from_the_pQTL_Drug_Target_Screen
Caption: To identify genetic variants associated with AAA, we performed a meta-analysis of **1**  Supplementary Tables 1–27

Genes (705): PCOLCE, GSTM3, RSPO4, ADH4, CBR1, ITIH5, SHMT1, NT5C, LY9, SPOCK3, GZMM, HSPB1, SEMA3E, APOB, COLEC12, REG4, CCL8, CLEC12A, HS6ST1, ADAM23, MFAP2, CFI, GP5, TXNDC15, NAAA, CA13, S100A7, ACP5, LGALS9, RAB6B, CD14, CST3, RPN1, ZG16B, GNRH2, C1orf56, FCGR3B, TIRAP, IL17RD, ALPP, LILRB5, TMEM132C, PRDX6, GALNT16, C1RL, SLAMF7, EBI3, NTNG1, SEMA4D, FCRL4, CCL16, SEMA4C, CASP3, ASPN, GSTO1, CXCL11, IDUA, XXYLT1, PRSS57, CTSH, TEPSIN, RFESD, CRHBP, IL1RAP, PI3, CTSS, FUT5, PCBD1, DCBLD2, PTHLH, TREML1, TNFRSF6B, MBL2, SERPINF1, RRM2B, ADGRE2, MMP9, FUT3, VEGFA, LMAN2L, HIBCH, NPTXR, NID2, HAVCR2, SPATA20, CA8, DKK1, VWA2, CA10, SHBG, NOG, CPA4, SERPINE2, CXCL10, TCN2, IL12RB2, ORM1, IGFBP5, ST3GAL6, NUDT12, SERPINA4, RET, CTSC, SOD3, CCL27, PF4V1, LILRA4, ENTPD1, CFHR1, ENPP7, ASIP, SELPLG, ICOSLG, PCSK9, CD274, SEMA3G, SERPINA3, PDCD5, AKR1A1, RECQL, LRRC15, LEPR, SELP, CLMP, PCDH9, IGFBP7, KIAA2013, SMOC1, DUT, C1QTNF3, SERPINA1, DKK3, SEMA5A, CDNF, PKDCC, HPGDS, DYNLL2, CST1, RNASE6, OLFM1, RARRES2, NPNT, CNP, PDE5A, GPX7, UXS1, POFUT1, VAV1, MIA, NCAM2, NTN1, HSD17B14, TFF1, LRP8, LCT, LAMC2, ARFIP1, IL18RAP, NEGR1, CROT, COL6A1, CXCL16, SECTM1, TMEM190, IL17RB, CCL14, CREB3L4, CFHR5, CHRDL2, IL12B, LPA, AP1G2, RIDA, CLPS, PSG3, IL1R2, IL15RA, FAM3D, CD55, LRP11, SWAP70, IL16, CST4, BST1, CD33, SCG3, TNFRSF10B, CCL25, SIGLEC12, MANEA, MAN1A2, EGF, FAM151A, GNLY, C1QC, CKM, BOC, PTPRU, COCH, LRIG3, SFRP4, TNFRSF11A, ART3, SFTPB, PLAT, GLO1, PDIA5, PLA2R1, POMGNT2, C4BPA, GSTA1, DPP7, TREM2, MTHFS, SIGLEC14, CEL, LEAP2, FETUB, CCL18, MANF, SIGLEC9, SPINK6, PTGDS, CPB1, CCN5, ACHE, MANSC1, AZU1, CCL4L1, PLEKHA7, RBP4, GP6, MTRF1L, UST, KLK10, TCN1, B4GALT6, CNTN2, SIRPA, CPM, OAS1, CD5L, CST6, GALP, SPINK5, ARHGAP1, PZP, IL10RB, ANG, CNTN1, RMDN1, APMAP, CCN2, CPQ, MMP8, GAA, COL18A1, XCL1, C3, UNC5D, METTL24, AHSG, LGALS3, CPXM1, VSIR, NTRK3, DSG2, PCYOX1, MXRA7, RNASE4, JAM3, POSTN, MGAT4B, SPON2, MGP, LRRN1, FMOD, IGF2R, MANSC4, ISLR2, ESAM, SPARCL1, FCRL6, IL7, PDIA3, ALCAM, POGLUT1, GFRA1, SPINT2, POFUT3, APOBEC3G, PYY, SIRPB1, B3GLCT, SEMA3C, BPIFA2, APCS, PCOLCE2, FSTL1, PPIL1, ENDOU, LGALS4, GSTP1, RSPO3, FABP1, LILRA6, VEGFC, POGLUT3, ICAM1, IGFLR1, BPIFB1, LGALS2, FCN1, CHIT1, TMEM132A, WFIKKN1, MMP1, DNER, CCL5, CP, HPX, IFI16, FGFR3, BPI, GFRAL, PENK, TIE1, LILRB2, PLXNC1, CNTN4, CSF2RB, IL7R, SLITRK3, COL15A1, IL5RA, CRISP2, DPEP1, MRC2, LILRB1, FCGR2B, LHB, ASPH, GRAMD1C, ST3GAL1, CD200R1, PLAU, NAGPA, CYB5D2, B3GALT6, LGMN, NLGN2, CCL4, SVEP1, EMILIN3, FAM3B, PLXNA1, DLK1, CDH11, UGT1A6, ADAMTS13, PTGR1, PRTN3, PDLIM4, C7, APOA5, DPT, ACP6, MYORG, IL11RA, BPNT2, CCL23, TIMP4, CREG1, MAN1C1, LRRC4C, SPON1, REG3G, NTM, SCARF2, DLL1, HPSE, MAPKAPK2, CLIC5, CAPG, NPW, NELL1, PPID, GPNMB, CFHR4, CTSB, ADIPOQ, IL18, GNPTG, KIAA1549L, CA3, CLN5, NAGK, CCDC126, RGMB, EDAR, OLFM2, PPIE, SNCA, ERLEC1, ICAM5, HGFAC, INPP5B, NMB, FGF2, TIMP2, CLEC11A, CA6, PTN, DEFB104A, CRP, TREML2, PSAP, TREM1, CLEC1B, F7, PSG4, LRP12, GFRA2, B4GALT1, CD177, ADH7, EFEMP1, UNC5C, CD48, ITIH2, ROR1, CPNE1, FAH, VWC2, OAF, APOH, DEFB1, HDHD2, TAPBPL, GLTPD2, CRTAM, HP, EVA1C, WFDC1, GRN, LBP, MMP12, EPHB2, RNPEP, CXCL6, APOA1, GNMT, ENTPD5, TYRO3, MMP10, CA1, LILRA5, KLK13, CDCP1, CNDP1, ISG15, FTCD, FCRL3, MSMB, CD300A, KNG1, ADM, MGAT2, PAM, CCN4, CPZ, TMEM132D, CD300C, GP1BA, IGLL1, CCL3L1, ESD, IL6ST, IL18R1, SHANK3, WFDC5, RELT, CBLN1, AFM, CRLF1, GSN, CD8A, GLCE, H6PD, IL1R1, NCR1, VIT, CHST9, PDCD1LG2, SCARF1, NMRAL1, THBS4, F13B, FGL1, RNASE2, CNTFR, CNTNAP2, NUDT9, TGFBI, NQO1, DNAJC30, CST5, FAM20A, ANGPTL1, PIANP, NPTX1, WFIKKN2, SULT2A1, LGALS3BP, KLK8, CRISPLD2, RNASE1, QSOX1, LMNB1, ACE, PEAR1, MANBA, CHL1, IL17RA, CSF1, DSC2, CTRB1, ACP1, UBASH3B, PLA2G2A, LECT2, NQO2, ALDH3A1, PPA1, LRPAP1, SELL, FAM171B, GDI2, PGLYRP1, TF, QDPR, CSGALNACT2, MPO, CST7, TEK, OSMR, FUT8, B3GNT8, PCSK1, ADAM19, PXDN, NRP2, CTSD, GGH, CRYZ, KLRB1, PEBP1, OXT, SERPINA11, PLG, AKR7A2, THBS2, LYVE1, C5, PATE4, IDO1, RETN, MAPK13, KLK7, AFP, UROS, PRXL2A, FCER2, SERPINF2, ERAP2, PREP, CLEC3B, C1QL1, CST2, TPST1, PSMB1, S100A4, NPPB, C9, SMPD1, PGLYRP2, TGFB1, IL23R, AMY2B, THSD1, RTN4R, PDGFD, HSP90B1, MCAM, SIGLEC7, CRELD1, SCUBE1, TNFAIP6, PLXNB2, NRP1, PSAPL1, CYTL1, CBLN4, WARS1, ERAP1, AGT, GLRX2, SIRPG, ADAM22, CTSF, ENPP5, FN1, IFNLR1, IL1RN, TYMP, LANCL1, PROK2, LILRA3, PGM1, FGFBP3, MFGE8, CRTAC1, CDON, CD7, LIPN, MMP7, NTN4, AMY1A, ART4, UCMA, FCN3, OSCAR, SPINK2, PRSS22, AOC1, SPINT3, CBR3, BTNL8, FKBP7, QPCT, OBP2B, CACNA2D3, RARRES1, PIP, NCAM1, APOL1, BCAN, FLRT3, BTD, GPC1, F11, FLT4, RGMA, ADAM12, KDR, PRCP, F10, DKK2, PPT1, FRZB, LAG3, GKN2, MATN4, NFASC, SIGLEC6, LSAMP, NEO1, APOF, TPST2, ERO1B, C1QTNF5, ATP1B2, CNTN5, ECM1, IFNAR1, SPOCK2, AKR1B1, GPC5, QSOX2, QPCTL, RNASE3, TNFRSF19, REG1A, PNLIPRP2, CHST12, HBZ, ECH1, PTGFRN, ULBP3, AKR1C1, CCL15, TIMP3, TMEM106B, CALCOCO2, CD59, CCNH, B4GALT2, ADH5, ALPG, FCN2, CPB2, SPINK1, IGDCC4, FLRT2, CD300E
Column: 41588_2023_1510_MOESM4_ESM.xls-S27-Supplementary_Table_27_Genetic_instruments_for_circulating_proteins_and_corresponding_SNP_effects_for_AAA_used_in_pQTL_Mendelian_Randomization
Caption: To identify genetic variants associated with AAA, we performed a meta-analysis of **1**  Supplementary Tables 1–27

Paper: PMC10632148
